Paper: PMC5536358
Source: Rummagene, which extracts columns of genes from supplementary tables. Genes are given as human symbols even where the study used another organism, and not in the table's order.

Column: pcbi.1005618.s008.xlsx-S3_Table-Unnamed_1
Caption: miRNA-target interaction database to predict miR-122 target genes in mice and humans (S2 and **S3**)  miR122 target genes of human.(XLSX)  Click here for additional data file
Genes (1645): BNIP2 ADGRA2 PPAT KIF2C OSBP2 CCAR1 PFKFB4 HADH ARK2N CDC42SE1 MORF4L2 ZNF709 ZNF558 PHF23 GPN1 NRBF2 ZDHHC8 NUDT4 FAM219B TICRR OGT PCDHAC1 CYB561D1 RAB18 ZNF585A MTDH MOB3B TCP11 TAPT1 CREBZF ACADSB AGPAT1 SLIT2 NDC1 SUN1 RAB21 CAPZA1 SPOPL HEATR5B FAM8A1 SLC9A1 RAB31 GNG10 EPG5 CD83 KLHL20 IDS MOB1B RCE1 SPTLC1 TMEM175 TPD52L1 TAP1 TFDP2 WDR19 RND3 NUF2 EGFR EZH2 LIPA PDE4A ARAP2 ZNF624 CLPTM1 ABCA1 AGO1 PRKAB1 ACTN1 KIF3B GREB1 TBL1XR1 TLCD4 PFN2 FAM241A PRXL2A SMG7 ASIC5 TYMS XIAP NAA25 ACER2 ZNF395 CHMP7 IPO5 GSDME KRT14 SIKE1 CCDC14 ZNF507 PCDHA3 LTBP2 TPP2 DR1 ARGLU1 SUCLA2 PCMTD1 C1orf52 TMX3 ELMO1 PACC1 LRP10 TBCEL GCNT4 PALM2AKAP2 STAM COLEC12 PEX5L RPS6KA4 EPHA5 WARS2 IFT140 AP1S2 CNNM2 CCDC186 TMEM50B PROSER1 RHOH PTPN3 PIK3C2A NECAP1 CCNG1 RBM47 FANCB RPP30 CIAPIN1 NR2E1 WAC KLF6 GDA SLC35F2 TRIM65 LCLAT1 PPT1 SLC41A1 ELMOD2 KIF5C FUNDC2 EMSY RHOA SMURF2 PDAP1 SMUG1 PTDSS1 DUSP4 FAS LMNB2 EXOC2 BIRC5 PER2 PCDHA6 RAB1B PLSCR1 COQ10B DPYSL3 E2F3 TAX1BP3 NIBAN1 CTDNEP1 HNRNPLL DDX3X CECR2 SUSD2 SLC39A8 LSM14A CPNE5 PDE7A CAAP1 CALU TRMT61B ERMP1 NXT2 MAT2A MAPK11 MBTD1 SEC22C WNT5A CPA4 HSD17B11 PKM CEACAM8 GPATCH2L RAB10 BRI3BP KPNA6 TRAF5 RNF44 CDY2A FUBP3 DDX19A ARSB LAMP1 AKR1A1 NME3 NT5E MAP7 CLEC11A KPNA3 BAZ1B ADAMTS4 PAICS PCYOX1 COMMD8 ACOX1 BSCL2 FOXN2 GALNT3 ZNF417 ZCCHC14 TAPBP IGF1R ENOX2 ZNF746 SLC25A5 ADPRH FAHD1 PVR FAM53B KCTD7 MLLT3 MEX3B MMAB UBTD2 GOLGA4 PEG10 CR2 NUP58 ART3 PAFAH1B1 ARHGEF12 NTN4 BCL2A1 SCD GNA13 KLHL18 CLSPN CLDN11 MTERF4 FUCA1 BTAF1 KCNN3 ANKRD10 DSTYK TET2 RPP25 PCDHA12 SAMSN1 ABTB2 DNM1L G6PC3 TRAK2 CLUH ZNF324 NDUFA9 EFHC1 AP1G1 SCN4B RELL1 STX17 CDKN1B PSEN1 CNN3 ZNF431 C4orf46 TNPO3 TANC2 PSMD10 IKZF4 MINK1 TULP4 ATP7A VPS4A CCDC68 BPGM RAPGEF2 ABL2 SNX3 IPO11 CACYBP ZNF276 SP1 CD109 GIGYF2 LONRF1 MYCL NT5C3A RBBP5 RABGEF1 DAG1 SLC35A4 ZNF473 CPS1 SIM2 CALCOCO1 SMC1A TEX30 ATRX THOC1 SETD9 MAP3K3 LSG1 RASL11B MAP3K5 CEP192 KRT10 DNA2 XPR1 USP15 TRIM29 DNAJC18 UBAP2 TUBA1C TSC22D2 SORL1 SUSD1 SAE1 TPRG1L UBA3 ZNF160 MXD4 MCU NFKBIZ TMEM87B RPL23A PRKACB NEGR1 LIMCH1 ZYG11B GPR107 PCDHA10 NOTCH2 ZBTB44 GYS1 EML4 ZFAND2A OXCT1 NRXN3 CDK19 FKBP10 RNMT ZNF668 SNRPD1 ACD IDH3A SC5D KDM1B CCL2 SNRK G2E3 PHPT1 ZWILCH RPS27A SLC6A6 SOX2 RPRD1B TOR1AIP2 ING3 KLHL42 SS18 STK24 MLKL MGME1 GDAP2 CD320 GIT1 PCDHA8 DIXDC1 RAB11FIP1 CA12 COG5 DNMBP EME1 C10orf88 UBE2D3 SLC15A2 TSPAN12 CCDC32 PCDHA7 CCDC97 PLSCR4 RIGI GREM2 SLC44A1 ANKRD13B SACS CRYZL1 ZNF680 ADGRE2 DOCK4 SKIC8 PNRC1 TAFA3 PCDHA9 NCDN MTAP RAB35 STK39 ABCB7 PTPMT1 ANKIB1 SERAC1 SLC7A5 ARHGEF3 RNF24 MRPL24 AKAP11 GNL3L NISCH TSC22D3 PMEPA1 ISL2 SKIDA1 PSPH ZNF322 BCAP29 RNF103-CHMP3 MLLT1 FOXK2 CCDC43 ASH2L ZNF304 PDE11A GTF3C2 RLIG1 SEC61A2 SLC30A7 VPS13C POLR3F HIVEP1 ARHGAP31 RALY NUP153 ACTR2 RELA FNIP2 SAV1 TMEM87A XPO4 PARK7 NUP43 CNOT6 BAG4 CCDC6 SNX9 CACHD1 TMEM43 CRYM IQGAP1 CCDC127 KDM2A NIN CDK6 CXCL8 PATE2 VPS4B NIF3L1 B3GNT5 RASSF9 EPHA4 PAK1 ACTA1 SIRT5 SEC22B MTREX XPNPEP1 ESS2 INSIG1 PPP1R15B NOL10 SFT2D1 ZBTB33 MPRIP BLOC1S3 DNAJC13 ALG11 SSR2 CDR2L CCDC82 ROBO1 SLC19A2 BICD1 GORASP2 COL4A5 PDE8A HMOX1 NFYC ESYT2 CAMTA1 CDC42EP3 FAM110B BCL2L2 SNX30 PLAGL2 CEP162 GINS3 NODAL HOXC8 ZNF142 DDAH1 CEP112 TOR3A PDE4D LIPH SERP1 FBXO8 TRIP11 DNAJB14 RAD23B PPP4R3B ASXL1 HADHB SATB1 ADO ST6GALNAC4 KLHL12 TMED10 FZD10 ENPP5 SLC71A2 DCAF1 EEIG1 VANGL2 DIP2B CCL1 RNF145 CHAC1 ZNF236 MEF2A STAU2 YKT6 RNPC3 LRP8 PABIR2 RSRC2 RYBP HDAC4 MAP7D2 EFNB2 HIF1AN NSUN4 DUSP5 SNAPC3 NPEPL1 CLEC2L SLC38A1 BCLAF3 ZFP91 HMGB3 SCAF11 SLC25A43 PITPNB MAPK4 KLC1 MRPL42 ANTXR1 PHF14 DHX15 AP1AR G3BP2 MMADHC COG3 ZNF33A TBC1D9 MT4 ANKRD13C ANXA11 SPOCK1 RLN1 GRAMD2B CDH2 HHAT FLVCR1 ANKRD9 ASXL2 PANX1 ARHGEF7 MECOM IFNAR1 MAP2K7 ATF7IP ETV6 PPARA ITGA3 NOSTRIN EFR3A NET1 RORC SH3PXD2B POLR3D GGNBP2 LPIN1 SNX13 TP53 KATNAL1 VAV3 PHKA1 ABCA2 ILF3 YWHAZ CPD TMEM123 MFN1 LRRC28 KANK1 YOD1 PNLDC1 ABLIM1 KIF2A GFPT1 SMC4 ICE1 SNRNP27 NPHP3 EDRF1 NFAM1 NAA50 LRP11 TNFRSF19 AACS UBE2Q2 CASP7 RABL3 NOP56 PCDHA4 TMEM185B MTR DENND2C RPE ILF2 SRGAP2 TRIB1 SAR1A RMND5A SIN3A ZNF233 ATP6V1A NEDD4L EGLN3 STX7 SPARC PAPOLA DLAT IKBKB RAI14 BCKDK AKAP10 ERO1B CPNE4 SATB2 PTTG1IP ZNF614 MTMR4 EDA2R MMP2 DCLK2 KBTBD6 DLG5 GNPDA1 MBNL2 USP28 MMD SETD7 CUX1 MKI67 TPD52L2 ZSCAN22 POLR3K ZNF584 EFCAB14 MKX PCDHA13 TBC1D22B UBQLN1 CEP104 BTBD7 ADAMTS5 CYBRD1 OSBPL10 PALS1 STXBP3 IGFN1 ZNF213 UBP1 NFAT5 GPR137B HSPA4 MYO9A SLFN11 SOX9 PIP4P2 ZNF483 SESN2 EPC2 GPBP1L1 PYGO1 FIP1L1 FLT1 CHD9 PARP11 ITGAV SLC2A3 PIGS TTF2 RUNX2 IFNA1 MLLT10 CEP55 NRF1 TMOD2 FOSL1 NDRG3 FAM43A RNFT1 NUDT12 ZSCAN4 UBE2D2 GLCE SSTR1 HOXB9 RNF138 ZCCHC3 USP24 ATP2B1 PLAG1 SIRT1 MRPS25 NUB1 GPC4 ASAP1 FUT8 ADAM10 SPIN2B MIPOL1 MYCBP TBX3 MTMR2 ADAM12 ZNF26 ZNF512B RAB6B CSRP1 OXA1L MBNL1 STAC ENTPD4 HELB TANC1 ZNF280C SPATA2 NAV2 ARRDC3 SPRED2 MTFP1 TEAD3 TRAPPC4 EIF2AK1 MRPS23 TNFSF12 DYRK4 SLC25A10 CST3 B3GALNT1 ZNF662 RAP2A WNT1 ZNF740 SLC12A6 POGK STARD13 RNF144B CDA PSIP1 LDAH TBCA CALR SUZ12 CHST12 SRSF6 HCCS ZKSCAN5 GLS IDH3B ORC3 SLC25A23 NAB2 PIGF PIR CDC42BPA WSB2 SPDYA RAP2C IP6K2 CLIC5 APH1A DMD HMGN1 TMEM121B NHLH2 ZNF22 GTF3C6 VCL SFXN2 TAF1 C6orf120 ZDHHC1 ASAH1 ARL6IP5 PCDHA1 PTPN1 SOD2 GOT2 FRAS1 LMO4 SLC39A10 DGUOK AVPI1 CDIN1 MCTP2 MAN1C1 GTF2B RALGAPB PFDN1 NCEH1 PPP1CC CREB1 CEP164 YIPF5 CHD1 USP8 PTGES GNPDA2 TRIM44 ZNF664 PTBP2 PPIP5K2 CCDC174 B4GALT5 DUSP2 PPARD AGMAT GATAD2B INTU ESCO2 PIGB SAMD10 ERLIN1 CYP7A1 ANKFY1 C9orf40 CENPF SNRPG NOL4L MCMBP NHLRC3 KANSL1L PDS5B ODF2 MAB21L1 ACVR1 CLIC1 VPS37B FBXL20 VPS39 ANXA7 MAL2 TNFSF9 BPTF PPP6C YWHAQ UBA6 SRC GALNT1 SEC61A1 HEY2 XPNPEP3 PRKCQ EYA4 BTN3A3 PFKFB2 PHLDA3 KGD4 FDXACB1 MEF2D RAB14 GIPC2 MOSPD1 PCDHAC2 DPY19L4 IMPACT ZNF518A PDXDC1 DNER FBXO17 CD47 MED23 TIGD6 ICMT PTCH1 TGFBR2 GTSE1 ARLN ATN1 BRD1 TMCO4 CCL4 SRSF7 ATXN1 CALD1 ZNF248 FMNL2 ZFP1 CLCN3 H1-0 BRWD1 PTBP3 CTPS1 DNAJB1 PGM2L1 FBXO34 SPRY2 PPP1R9B POMZP3 SLCO3A1 CKAP5 UBE2L3 PTPN14 CSTF1 ERH MTHFD2 RERG IL6 HSPE1 TYW1B SLC7A11 MAPKBP1 SLITRK4 GNB1 TBX19 MAZ FADS1 PTPN2 PLPBP SLC25A6 KDM6A BATF3 TMEM209 FRZB PRKRA C2CD5 ITGB8 SEL1L PYGO2 FBXO7 KIDINS220 HOXD8 RRAS2 ZNF658 ARFGAP2 PIP4K2A SLC36A4 API5 VPS26A FKTN BROX HNRNPL SLAMF6 FNDC3A ZMPSTE24 PHOX2A SLC1A5 TBC1D31 EFCAB6 SOCS1 TIMM22 FLRT1 FKBP5 WDR77 RFK DCUN1D1 RSPO2 PRLR DNAJB9 ACTR1A PDCD10 TRIM37 TRIO DLX1 TGFB1I1 ERAL1 BTN3A1 DTD2 PJA2 MAP1LC3B CHMP4C MARK1 CDK4 TBC1D13 CTNNB1 SHCBP1 CCL22 OAS2 SCD5 HP1BP3 CORO1C CHMP3 KDM3B DTNB ZNF586 TWSG1 P4HA1 S100PBP FEM1A PTER ZNF264 MSH2 NUAK2 UBE2E3 WDR82 SET SLC11A2 NRP1 VHL CCNYL1 FAM222B GLCCI1 VMA21 NRDE2 RBM7 ARL2 TPM3 NEK9 ARHGEF10 PCTP NONO FOSL2 DNAJC21 ACTR1B GMFB MGAT4A TOLLIP MICU2 PDRG1 INTS2 NELL2 CSNK1G3 ARPC3 FZD6 EPC1 BTBD10 YTHDC2 ERAP1 TRIM4 DICER1 LRR1 ETV5 SLC23A2 C12orf75 MORC3 FNBP1L OCLN PPP3R1 ACTMAP ATP13A3 B4GALT1 HOXB2 RPL12 CMIP CEP128 RBBP9 PTP4A1 PRKCZ LRRC8E PCDHA5 PHTF2 SLC25A19 HSPA5 SOX6 CAPNS1 SMYD2 SUPT6H SLMAP DYRK1A BAX BACH2 STAT3 RTL10 APMAP UBE2J1 RDH10 HECTD3 SLC16A9 PARVA LAMC3 ATP1B1 ZNF281 POMGNT2 MDM4 TRAF4 ANO6 MED20 PRRG1 TMEM143 RAB2B CHD7 ANO7 ZNF853 MFSD1 TXNDC5 ZNF689 URGCP FAM117B OTUD4 PPP1R18 SLC71A1 LBR MEX3C ADAMTS10 BSDC1 FOXP2 NASP SSR3 RXRB RBM39 DLG4 SUSD6 HLA-DQA1 PRPF38B STARD7 CCNF DDX20 TMEM74 AKT3 COL3A1 KLF9 SEMA4D ARID5B RAB3GAP1 AMMECR1L PPFIBP1 LUZP1 LIN54 CREM COA7 DZIP1L UBL3 SEPSECS ADPRM DCBLD2 MARCKS HSP90B1 NFS1 SFRP2 PHF11 DDR1 UBE2K SSR1 STRADA ACO1 SLC25A30 MARK2 METTL9 CENPM FOXO3 SMARCC1 DDX19B RAVER2 GCLC C1orf122 SRSF2 SMAD7 ELOVL2 DNM3 SOX4 PPP1R12B LGALS8 RAD21 CTIF COL15A1 LPAR6 DOCK5 TMEM47 RAVER1 SERTAD2 DIS3L2 SHOC2 PRELID1 BUD31 BCL2L11 MAF1 DYNC1H1 ZNF540 CAV2 ATP1A2 ORC2 PURA H2AZ1 DIPK1A KCTD2 CDC50A U2SURP MAP3K1 CCDC91 NANP TGFBRAP1 SMARCD1 RNF170 ELP4 RERE VPS45 ZCCHC2 ZNFX1 SPAG9 ZNF638 TSHZ3 KIAA0232 RABGAP1 CANX TNRC6A GNG5 RB1CC1 CCND3 DOCK8 TMED9 FOXP1 ZDHHC24 INTS11 MAP1B MTPN PWWP2A RNF26 RAB22A GRPEL2 ZNF282 NALCN ZDHHC21 ZER1 SIRAL2 SLC7A1 CENPP PURB TOE1 CMTM4 SAMD8 ADPGK KRT18 YES1 HECTD2 ZNF24 CTTNBP2NL ACER3 MTMR12 NUMBL DHCR24 PLEKHB2 RSRP1 RIF1 MAPK9 RBM48 CDY2B STXBP1 CRTC3 MYH9 DBNDD1 EXOSC2 NLGN3 SH3BGRL UST HMG20A TRPS1 RTKN2 SLC2A12 GPHB5 ZDHHC7 HOXC13 THRB EDNRA RUNX1 GNAI1 C3orf52 ZNF813 WDR47 XPO6 USP46 CFL2 KCTD12 CDV3 MED13L PAPPA LZTS2 VIM OAS3 SMAP2 SUV39H1 QKI PRNP PLXNA3 A2M GNPAT SLC10A3 MMGT1 NINJ1 NFATC2IP HACD3 TJP2 S1PR3 GID4 SRF MXRA7 ADAM17 MCMDC2 DHFR2 ANKS1A CDC42SE2 NCAM1 IFIT5 CD59 HECW2 CTDSPL COPS4 KIF5B MAST2 ZNF451 KLF13 HIBADH MRTFB LIMA1 TMEM9B DMXL1 ATP6V1D NAPB PRICKLE2 RIPK4 DSG2 SERPINB6 PKD2L2 PTPDC1 POLR1A MSN DDIT3 CHST3 PREB CD164 FHIP2A PCDHB12 PBXIP1 IFT52 PSD4 BIRC6 ZBTB41 BCAT2 TTI2 ARMH3 WASF1 FNDC3B TASOR2 SLC10A7 KIF11 ZNF597 SNAP29 SCYL2 NUP35 SLC30A9 EIF4EBP2 PSMG2 CCSER2 TMEM41B USP10 SP2 KIN NTNG1 IFT46 PGGT1B MET PEA15 NEURL1B ZNF326 PPP6R3 NKRF B4GALT2 ZNF618 LCA5 RSBN1 COX10 TYW5 FRYL HIVEP2 HOXD1 SPRED1 PCLAF SLC29A2 OTUD3 UBE2G1 PLCL1 NUCLEOLIN ANK2 RTTN MTMR11 FXR1 CDKL2 COX7A2L STX6 MBD6 CDK17 TENT5C MAP3K2 DAPK1 KCMF1 POGLUT3 FGF9 HS3ST3B1 BCAT1 GGA3 MRPL3 NUP188 STRN4 FBXL5 PIEZO2 LRCH1 ZNF875 GPD2 NDRG1 MAMLD1 SAP30BP ANKRD50 NPEPPS MKNK2 ADSS2 CEBPZ ATP6V1C1 POLR1F ZNF587 PRR11 DYNLT3 MANEA NAGK KAT2A ORC6 SOX11 SACK1H C2orf15 PHLPP2 WDFY1 CBL FAF2 GSTM2 HMGB1 IGBP1 DCAF8 RRM2 CCNT2 ATP6AP2 AP3M1 LSM12 TWF1 KIF1B OLR1 MAML2 AGK KIF16B ZNHIT3 RHOT1 FSTL3 NMNAT2 WIPI2 LTB GNPTAB DEDD RASSF5 FAM120A SMARCAD1 SLAMF7 CHST15 OLA1 SCAMP3 HNRNPF TOX ZMIZ1 EMP1 SERTM1 DCTPP1 OSMR PLIN2 IP6K1 CDCA7L TRAPPC3 ABHD2 ACKR3 ZBTB9 LASP1 CS GEMIN5 ARFGAP3 IRF4 APC IFNGR1 ABR AP3M2 AP2A2 ADNP2 NEK6 JMJD1C RAC1 ATP6V0E2 SH3BP4 MPV17 LRRC57 LRP12 CYTH1 ACTL6A SLC2A6 MAPRE1 CEP350 SMCHD1 NTRK2 RASA1 PODXL MTNAP1 BLTP3A SLC25A24 CARD8 ABCF2 TLCD5 SGK1 PHAF1 TMEM127 STAMBPL1 UBR4 TOB2 POU2AF1 ATP6V1H ZBTB26 ZBTB4 XYLT2 ULK3 MGRN1 TMSB4X TRAM2 USP48 PAG1 PPP1R12A LAMC1 ZKSCAN1 FYCO1 BAG5 GALNT10 SLC25A26 CELF2 TSC22D1 CWC27 KDSR SENP1 TNPO2 ZC3H10 TIAL1 HELLS SCP2 MYD88 NDUFS3 ZNF827 PMP22 HNRNPU ENSA CDK16 CPA3 EP400 ARID2 IL2RB SLC9A6 ITGA11 ZNF627 GPNMB BRCA2 STARD3NL SLC52A2 CPEB4 FOXJ3 BATF2 MYO3B FRMD6 ERP29 GABBR1 ARL3 TNFRSF10D UBN1 SIN3B TXLNA ATP5MJ THUMPD3 LUC7L3 CRLF3 STK26 PCDHA2 RAD51C JAK1 ATXN10 ETS1 NCBP2 NOCT RAD50 DPM1 C14orf39 SORT1 TMEM63B YARS1 TRMT6 KTN1 VOPP1 OLFM1 CLIC4 GTF2H2 OAT UNK PCDHA11 LCOR NRM TSPAN14 ALDOA SLC16A6 POU2F1 CALM3 MTCL1 PSEN2 PHF6 ZDBF2 AKAP13 PITX2 UNC5D STAU1 PSME3 PTGS2 VCF1 TBC1D10B NSMF C6orf62 DCTN5 BBX POFUT1 GSTM3 PLEKHA5 CCNC MECP2 LHFPL2 ERP44 GLOD4 POP7 ASIC1

Column: pcbi.1005618.s009.xlsx-S4_Table-S4_Table_Genes_regulated_by_miR-122_and_their_regulated_reactions_in_Recon2-hepatocyte_model
Caption: in the Recon2-hepatocyte model. The target genes and their regulated reactions are shown in **S4 Table**  Genes regulated by miR-122 and their regulated reactions in Recon2-hepatocyte model.(XLSX)  Click here for additional data file
Genes (65): MAT2A GYS1 DGUOK NANP ADSS2 NT5E PTPDC1 SCD RAB11FIP1 CYP7A1 CPS1 KDSR AKR1A1 LIPH B3GALNT1 RAD50 GALNT1 SCD5 PIK3C2A SUCLA2 SPTLC1 ALG11 ADPRM MTMR2 MTHFD2 AACS PAFAH1B1 HMOX1 ACO1 ARSB LPIN1 PIP4P2 PDE11A NT5C3A PKM SOD2 GALNT3 RFK ASAH1 MAN1C1 AGK NDUFS3 CA12 HIBADH FUCA1 G6PC3 DHFR2 ALDOA DHCR24 GLS HADHB ACOX1 GALNT10 GCNT4 GOT2 DPM1 SCP2 TYMS NAGK BCAT1 PIP4K2A RPE ENTPD4 BCAT2 PSPH
